Paper: PMC7594512 (part 2 of 2)
Gene lists read by software from the paper's tables and supplementary files (Rummagene). Names were converted to human gene symbols, whatever the organism studied; row order is not kept.

Column: Data_Sheet_1.xlsx-Supplementary_TableS5-TableS5_A_list_of_subtype-specific_genes_from_METcor_genes
Caption: CNAcor genes and 2,118 METcor genes were identified by the R package “geneCor” (See **Supplementary Table S1**)  Click here for additional data file
Genes (102): ABCA6, ADGRG2, AIFM1, AMER2, AMPD2, AMPH, ARID3A, ATP6V1E2, BCAS3, C1QC, CAPSL, CATSPERT, CCDC91, CEMIP2, CENPI, CHID1, CHST2, COQ8B, COX11, COX7B, CPNE7, CRABP1, CUBN, DGKA, DIO1, EBP, EMB, EXOC8, FAM20A, FAM89A, FKBP1B, FMNL1, FMR1, FNDC4, FOXQ1, FSCN1, GIPC2, GLB1L3, GPHA2, GRIK3, HOXC11, HTATSF1, IFT88, IQCK, IRF6, JADE3, KRT8, KRTAP5-9, LGI4, MAGEA10, MGAT4A, MKX, MMP20, MRPL41, MS4A8, MYBPC3, NANOS1, NT5E, PGGT1B, PPARG, PPARGC1A, PPP1R17, PPP1R1A, PPP2R1A, PPP3R2, PSMD10, PTF1A, PTRH2, RAB3B, RASGRF1, RPRML, RPS26, SAA4, SEC61A2, SH3GL2, SHOX2, SIRAL2, SLC25A43, SLC25A46, SLC25A5, SLC32A1, SLC39A4, SNCAIP, SOX21, SOX7, SPOCD1, STAG2, STAT5A, STK33, SULF2, SULT4A1, SYT11, TACC1, TAS2R8, TBP, TCP10L, TMEM74, UBE2L6, UCP1, UCP3, UGT8, WIF1

Column: Data_Sheet_1.xlsx-Supplementary_TableS6-TableS6_A_list_of_subtype-specific_genes_from_CNAcor_genes_Bold_red_texts_indicate_genes_appeared_in_Foundation_One_testing
Caption: CNAcor genes and 2,118 METcor genes were identified by the R package “geneCor” (See **Supplementary Table S1**)  Click here for additional data file
Genes (243): ABCA5, ABCA6, ABCD3, ACAD8, ACADVL, ACOX1, ADCY6, AKAP1, ALDH1B1, ALG14, AMPD1, AMPD2, AMY2A, AMZ2, ARF5, ARHGAP44, ARHGEF19, ARID1A, ATG9B, ATP6V1A, BCAS3, BCDIN3D, BPTF, BSDC1, C17orf78, C1orf52, CACNB3, CADPS, CADPS2, CAPZA1, CAV2, CC2D1B, CCDC18, CCN1, CCNT1, CCT6B, CD300LB, CDR2L, CFAP44, CHRM2, CLUL1, COG5, COIL, CPT2, CRYZ, CSDE1, CSHL1, CTC1, CTDNEP1, CTSF, CYGB, DAZAP2, DCLRE1B, DDAH1, DDX5, DHH, DIP2B, DLG4, DMRT1, DNAH2, DNAJB4, DNTTIP2, DPH5, DPP3, DRC10, DTX2, DUS4L, EFCAB3, ELAC2, EPHA2, ERMP1, ERN1, EXTL2, FAF1, FAM3C, FASTK, FBLIM1, FPGT, FUBP1, GAS2L3, GBP2, GDF11, GH2, GNA13, GNAI3, GNG5, GPR37, GRB2, GRIN2C, GTF2B, HDAC1, HELZ, HENMT1, HID1, HIPK1, HS2ST1, HSF5, IFRD1, IFT56, IL33, INTS2, IQCC, JAM3, KCNH3, KCNV2, KLRG2, KPNA2, KTI12, LAMTOR5, LCK, LETMD1, LRRC40, LSMEM1, MAGI3, MAGOH, MCRS1, MED31, MMP24, MPO, MRM1, MROH7, MYO15B, MYOCD, NAA50, NCOA6, NCOR1, NFIA, NHERF1, NHSL3, NUB1, NUP85, OAS1, OSBPL9, PARS2, PC, PFAS, PFKM, PHC2, PIGK, PIGU, PLGRKT, PLPPR4, PLSCR3, PODN, POLG2, POLR2J, POT1, PPTC7, PRKAG2, PRKRIP1, PROCR, PRPF38B, PSMB8, PTBP2, PTPN22, PTRH2, PUM3, PUS7, RABGGTB, RACGAP1, RAD9A, RASA4, RBM12, RBM15, RBM19, RBM4B, RFX3, RHOD, RHOT1, RINT1, RNF11, RNF19B, RNF43, RNMT, RPL38, RPS6KB1, RPS8, RTCA, SAMD13, SAP30BP, SAT2, SCYL2, SDC3, SDS, SFMBT1, SH3GLB1, SLC16A6, SLC25A19, SLC71A1, SMARCD1, SMCHD1, SMG8, SMURF2, SNX7, SPATA6, SPATS2, SPICE1, SPTBN2, SRSF11, SRSF2, ST6GALNAC2, ST6GALNAC3, ST7, ST7L, STXBP3, SYDE2, TACSTD2, TANC2, TCTN1, TEX14, THYN1, TMEM54, TOP6BL, TPCN1, TRIM25, TRIM47, TRMT13, TSEN54, TSLIG1, TSSK3, TTC22, TTLL11, TUBA1A, TUBD1, TUT4, TXNDC12, UNK, USF3, VMP1, WDR47, WNT2B, YIPF1, ZBTB14, ZBTB4, ZC3HAV1L, ZFYVE9, ZNF18, ZNF286A, ZNF641, ZNG1E, ZNHIT3, ZSCAN20, ZYG11A

Column: Data_Sheet_1.xlsx-Supplementary_Table_S9-TableS9_IntCl1-specific_EXPcor_genes_in_the_validation_data
Caption: CNAcor genes and 2,118 METcor genes were identified by the R package “geneCor” (See **Supplementary Table S1**)  Click here for additional data file
Genes (2109): A2M, AASS, ABCA6, ABCA8, ABCA9, ABCB1, ABCB10, ABCD2, ABCD3, ABCF2, ABHD13, ABHD17B, ABHD5, ABHD8, ABI1, ABI2, ABI3, ABITRAM, ACADM, ACMSD, ACP1, ACP2, ACP6, ACSL4, ACSL5, ACTG1, ACTL6A, ACTR10, ACTR2, ACTR3, ACTRT3, ACVR1, ACVR1C, ACVR2A, ADA, ADAM10, ADAM28, ADAMTS8, ADAR, ADCK2, ADH5, ADI1, ADORA1, ADORA2B, ADORA3, ADPGK, ADPRM, ADRB2, ADTRP, AGFG1, AHCYL1, AIDA, AIF1, AK2, AK3, AK5, AKAP7, AKAP9, AKIRIN1, AKR1B1, AKR1C1, AKR1C3, AKT1S1, AKTIP, ALAS1, ALDH1A1, ALDH1A3, ALDH1L1, ALDH7A1, ALG10, ALG11, ALG14, ALG6, ALKBH3, ALOX5AP, AMMECR1L, AMOT, ANGPT1, ANKRD16, ANKRD22, ANKRD35, ANKRD6, ANO10, ANO4, ANXA1, ANXA13, ANXA3, ANXA4, AOAH, AP1B1, AP1S3, AP2M1, AP3M1, AP4S1, AP5M1, APBA1, APBB1IP, APCDD1, APCS, APLF, APOBEC3H, APOC4, APOL1, APOL2, APOL3, APOL6, AQP5, ARAF, ARAP1, ARAP2, ARF4, ARHGAP1, ARHGAP15, ARHGAP18, ARHGAP29, ARHGAP30, ARHGAP31, ARHGAP42, ARHGAP5, ARHGDIB, ARHGEF3, ARID5A, ARID5B, ARIH1, ARL14, ARL14EP, ARL15, ARL5A, ARL5B, ARL6IP5, ARMC10, ARMCX1, ARMCX2, ARMCX3, ARMCX5, ARMCX6, ARPC1A, ARPC2, ARRDC4, ARV1, ASAH1, ASB3, ASB9, ASL, ASNSD1, ASTN1, ATF2, ATF6, ATG10, ATG13, ATG3, ATG4A, ATG4C, ATP11B, ATP13A4, ATP1A3, ATP1A4, ATP2C1, ATP5F1A, ATP5F1B, ATP5F1C, ATP5MC3, ATP5PB, ATP6V0A2, ATP6V0D1, ATP6V1A, ATP6V1B2, ATPAF1, ATRX, AUP1, AURKC, AVEN, AXL, AZI2, B2M, B3GALT1, B3GNT2, B3GNT5, BABAM2, BACH1, BAP1, BBOX1, BBS12, BBS7, BCAP29, BCAS2, BCKDHB, BCL11A, BCL2L14, BCL7B, BET1, BFAR, BICD2, BIN2, BIN3, BIRC3, BLOC1S2, BLOC1S6, BMAL1, BMAL2, BMI1, BMP1, BMP2K, BMPR1A, BMPR2, BNIP2, BOC, BOD1, BOD1L2, BRMS1L, BST1, BST2, BTBD1, BTC, BTD, BTF3L4, BTLA, BTN1A1, BTN3A1, BTN3A3, C1D, C1GALT1, C1GALT1C1, C1S, C3, C3AR1, CAAP1, CAB39, CACHD1, CACNA1A, CACNA2D1, CACUL1, CALD1, CALHM6, CALM2, CALML3, CAMK1, CAMK2D, CANX, CAP1, CAPG, CAPN1, CAPN11, CAPN6, CAPNS1, CAPRIN1, CAPZA1, CAPZA2, CARD11, CARD6, CARS1, CASP1, CASP5, CASP6, CAT, CAV2, CBFB, CBR4, CCDC102A, CCDC126, CCDC178, CCDC34, CCDC50, CCDC69, CCDC82, CCKAR, CCL1, CCL2, CCL23, CCNC, CCNG1, CCNT2, CCNYL1, CCPG1, CCR1, CCR2, CCR4, CCR5, CCT4, CD109, CD164, CD180, CD1A, CD1C, CD1D, CD1E, CD200R1, CD207, CD244, CD274, CD300A, CD300C, CD300LF, CD300LG, CD33, CD40, CD44, CD47, CD48, CD53, CD58, CD59, CD68, CD69, CD74, CD81, CDC123, CDC14B, CDC16, CDC37, CDC37L1, CDC42EP4, CDC42SE2, CDC50A, CDC73, CDCP1, CDH22, CDH3, CDK8, CDKL1, CDKN1B, CDKN2B, CDKN2C, CEACAM1, CELF2, CEP112, CEP41, CEP70, CEPT1, CERCAM, CERS5, CES1, CFH, CFHR3, CFI, CFLAR, CH25H, CHAC2, CHCHD3, CHD1L, CHI3L1, CHI3L2, CHIC1, CHL1, CHML, CHMP3, CHMP4A, CHMP7, CHRDL1, CHRNA6, CHST14, CHST3, CHSY1, CHTF8, CHUK, CIITA, CISH, CKAP4, CLCA4, CLCN4, CLDN1, CLDN12, CLDN4, CLDN8, CLEC10A, CLEC12A, CLEC12B, CLEC2B, CLEC4A, CLEC4C, CLEC4E, CLEC5A, CLEC7A, CLEC9A, CLIC1, CLIC4, CLIC5, CLIP4, CLN5, CLP1, CLTA, CMPK1, CMTM3, CNOT7, CNOT8, CNOT9, CNP, CNTNAP3, COG5, COG8, COIL, COL16A1, COL17A1, COL4A5, COL4A6, COL6A6, COMMD1, COMMD2, COPB1, COPS2, COPS4, COPS8, COQ2, COQ3, CORO1A, CORO1C, COTL1, COX10, COX7A2L, CPA1, CPD, CPNE8, CPOX, CPSF6, CPVL, CPXM1, CPXM2, CPZ, CREB1, CREB3, CREB5, CREG1, CREM, CRKL, CROT, CRTAP, CRTC3, CRY1, CRYZL1, CS, CSDE1, CSF1, CSF2, CSF2RB, CSGALNACT1, CSRP1, CTDNEP1, CTDSPL2, CTH, CTHRC1, CTNNB1, CTPS2, CTSB, CTSD, CTSK, CTSO, CTSS, CTTNBP2NL, CUEDC2, CUL1, CUL4A, CX3CL1, CX3CR1, CXADR, CXCL1, CXCL11, CXCL2, CXCR2, CXCR6, CYB561A3, CYB5B, CYB5R2, CYB5R4, CYBB, CYFIP1, CYP26C1, CYP27A1, CYP2U1, CYP39A1, CYP4F2, CYP4V2, CYTH2, CYTH4, DAB2, DAD1, DAP, DAPK1, DAPP1, DBN1, DCHS2, DCN, DCTD, DCTN3, DCTN5, DCTN6, DCUN1D1, DCX, DDB2, DDO, DDOST, DDX3X, DDX59, DEFA6, DEFB1, DENR, DESI2, DGAT2, DHRS12, DHX32, DHX36, DHX40, DIAPH2, DIMT1, DIO2, DIRAS3, DISC1, DLD, DMTN, DNAAF10, DNAJA1, DNAJB4, DNAJB6, DNAJB9, DNAJC8, DOCK2, DOCK4, DOCK7, DOK2, DPP4, DPT, DPY19L3, DPYD, DPYSL2, DR1, DRAM2, DRG1, DSE, DSG2, DSG3, DST, DTWD1, DTX1, DTX3L, DUSP11, DUSP12, DUSP19, DVL3, DYM, DYNC2LI1, DYNLT3, E2F6, EBI3, ECE1, ECHDC1, ECHDC3, ECT2, EDN3, EDNRA, EEF1A1, EEF1AKMT3, EEF1B2, EEF1G, EGFLAM, EGFR, EGLN2, EGR1, EGR2, EGR3, EHD3, EHHADH, EIF1B, EIF2B1, EIF2B3, EIF2B4, EIF2B5, EIF2S3, EIF3F, EIF3K, EIF3M, EIF4E3, EIF4G2, EIF4H, EIF5A2, EIPR1, ELAC1, ELL2, ELMOD2, ELN, ELOVL1, ELOVL3, ELP3, EMC4, EMILIN2, EML1, EMP1, ENC1, ENPP2, ENPP5, ENPP6, ENTPD1, ENTPD4, ENTREP1, EOGT, EPB41L2, EPHA1, EPHB3, EPHB4, EPHX2, EPM2A, ERAP1, ERC2, ERCC1, ERI1, ERLEC1, ERLIN1, ERMAP, ESD, ESYT2, ETF1, ETNK1, ETNK2, ETNPPL, ETV5, ETV7, EVA1A, EVC2, EVI2A, EXOC8, EXOG, EXT2, F13A1, F2R, F2RL2, F3, F8, FABP7, FADS3, FAM135A, FAM13A, FAM20A, FAM32A, FAM3C, FARS2, FAS, FASLG, FAT2, FBH1, FBL, FBXL13, FBXL3, FBXL4, FBXO25, FBXO3, FBXO4, FCAR, FCER1A, FCGBP, FCGR2A, FCGR2B, FDCSP, FDFT1, FDPS, FECH, FEM1C, FER, FERMT3, FEZ2, FGF2, FGFBP1, FGFRL1, FGL2, FGR, FH, FHIP2A, FHL2, FIG4, FIP1L1, FIS1, FKBP9, FLAD1, FLII, FLNA, FLVCR2, FMNL1, FMNL2, FMO1, FMO2, FMO4, FNDC3B, FNDC4, FOCAD, FOLH1, FOS, FOXC1, FOXO1, FPGT, FPR1, FREM1, FRK, FRMD3, FRMD6, FRRS1, FTH1, FTHL17, FTL, FTSJ1, FUNDC2, FUT4, FXR1, FXYD7, FYTTD1, FZD7, FZD8, G2E3, GAB3, GABARAP, GABARAPL1, GABPA, GABRE, GABRP, GADD45A, GAL3ST4, GALNT17, GALNT2, GAPT, GART, GAS7, GBA2, GBE1, GBGT1, GBP1, GBP2, GBP3, GBP4, GBP6, GCA, GCLM, GCNT2, GCOM1, GCSAM, GDAP2, GDF10, GDI2, GET3, GIMAP2, GINM1, GIT2, GLI2, GLIPR2, GLRX3, GLYATL2, GM2A, GMCL1, GMDS, GMFG, GMPPB, GMPR2, GNA13, GNA15, GNAI1, GNAI2, GNAI3, GNB1, GNB4, GNG10, GNG12, GNG2, GNPDA1, GNPDA2, GNS, GORASP1, GORASP2, GPATCH2L, GPATCH4, GPM6B, GPN1, GPN3, GPNMB, GPR132, GPR155, GPR174, GPR18, GPR183, GPR21, GPR34, GPR37, GPR65, GPR82, GPR84, GPR87, GPRASP2, GRAMD2B, GRHL1, GRHPR, GRK3, GRK5, GRN, GSDMC, GSDME, GSKIP, GSN, GSPT1, GSPT2, GSTK1, GSTM4, GSTO1, GSTP1, GTF2E2, GTF3C2, GTPBP10, GTSF1L, GUCY1A1, GUCY1B1, GYG1, GYG2, GYPC, GZMH, H3C14, HADHA, HADHB, HAPLN3, HAT1, HAVCR2, HBEGF, HBP1, HCCS, HCFC2, HCK, HCLS1, HDAC3, HDAC8, HDX, HEPH, HEXB, HGF, HIGD1A, HINT3, HIPK4, HMGN3, HMGN4, HMGN5, HNF4G, HNRNPCL1, HNRNPH2, HNRNPLL, HNRNPM, HOMER3, HOOK2, HSD11B1, HSD17B13, HSD17B2, HSD3B7, HSPA13, HSPA8, HSPG2, HTR2A, HTR6, HTRA2, HYCC1, IARS1, ICAM1, ICAM3, ID4, IDH1, IDO1, IDO2, IER2, IER3IP1, IFI16, IFI35, IFI44L, IFIH1, IFITM2, IFNG, IFNGR1, IFNGR2, IFT52, IGSF10, IKBKE, IL10RA, IL10RB, IL11RA, IL12B, IL13, IL13RA1, IL13RA2, IL15, IL15RA, IL16, IL17RD, IL18, IL18BP, IL1A, IL1B, IL1RAP, IL22RA2, IL27RA, IL2RB, IL34, IL7, IMMP2L, IMMT, IMP4, IMPDH2, ING3, INPP1, INPP5A, INPP5B, INSIG2, INTS10, IQGAP1, IRF1, IRF8, IRX1, ISY1, ITGA4, ITGA6, ITGA9, ITGAM, ITGAV, ITGB1, ITGB1BP1, ITGB2, ITGB3, ITGB4, ITGB6, ITGB8, ITM2A, ITM2B, ITPRIPL1, IVNS1ABP, IWS1, JAK2, JAK3, JOSD1, JTB, JUNB, KANSL2, KATNBL1, KBTBD8, KCND1, KCNIP1, KCNJ16, KCNK13, KCNMB1, KCTD14, KDM6A, KIAA1328, KIF13A, KIF2A, KIFAP3, KLF11, KLF3, KLF4, KLF8, KLF9, KLHDC8B, KLHL10, KLHL13, KLHL15, KLHL22, KLHL29, KLK10, KLK5, KLK6, KLK7, KLK8, KRT13, KRT14, KRT15, KRT16, KRT17, KRT5, KRT6A, KRT6B, KSR1, KXD1, KYAT3, L3MBTL3, LACTB, LAIR1, LAMA1, LAMA2, LAMB3, LAMC1, LAMC2, LAMP2, LAMP3, LANCL1, LANCL3, LAP3, LAPTM4A, LAPTM5, LAT2, LCP1, LDAF1, LDHA, LDLRAP1, LEMD1, LEP, LEPROTL1, LGALS9, LGMN, LHFPL2, LIFR, LIG4, LILRA1, LILRA2, LILRA4, LILRA5, LILRB1, LILRB4, LIN7C, LIPA, LIPG, LIPN, LIX1L, LMAN1, LMAN2, LNPK, LONRF1, LOX, LOXL3, LOXL4, LPAR2, LPAR6, LPCAT3, LPIN1, LPP, LRAT, LRFN5, LRIF1, LRP10, LRRC25, LRRC40, LRRC41, LRRC42, LRRC8B, LRRN1, LRRTM2, LSM6, LTBP2, LTF, LUZP1, LXN, LY75, LY9, LYPLA2, LYVE1, LYZ, MAB21L1, MAF, MAFB, MAGEB18, MAGED1, MAGEE2, MAGEH1, MAK16, MALT1, MAMDC2, MAML2, MAN1A1, MAN2B1, MANEA, MAP1LC3C, MAP2K6, MAP3K14, MAP3K20, MAP3K5, MAP3K6, MAP4, MAP4K3, MAPK1, MAPK6, MAPK9, MAPKAP1, MAPKAPK3, MARCKS, MARK1, MAST3, MAT2B, MB21D2, MBD1, MBD3L1, MBNL2, MBTPS2, MCC, MCF2, MCFD2, MCL1, MCOLN1, MCUB, MDFIC, MDH1, ME2, MED23, MED8, MEOX1, METAP2, METTL13, METTL2A, METTL5, MEX3C, MFAP2, MFGE8, MFN1, MFSD1, MFSD2A, MFSD8, MGAT1, MGAT4A, MGST1, MIA, MICALL1, MILR1, MINDY3, MINPP1, MKLN1, MKRN2, MLKL, MLYCD, MMADHC, MMD, MME, MMGT1, MMP3, MMP7, MMS19, MNDA, MOB1A, MOB3B, MOB3C, MOB4, MORF4L1, MOSPD2, MPC1, MPP1, MPV17, MPZL1, MR1, MRAS, MRFAP1, MRGPRX3, MRPL11, MRPL19, MRPL3, MRPL37, MRPL44, MS4A4A, MS4A6A, MSANTD3, MSL3, MSN, MSR1, MSTO1, MTCP1, MTG1, MTM1, MTMR4, MTMR6, MUC13, MUL1, MYCBP, MYD88, MYL6, MYNN, NAA50, NAALADL1, NAB1, NABP1, NAGK, NAMPT, NAPEPLD, NAPSA, NAV2, NCF1, NCF4, NCK1, NCOA4, NCOA7, NDEL1, NDFIP2, NDUFA10, NDUFB5, NDUFS2, NECAP2, NEDD9, NEIL2, NEK7, NFATC3, NFE2L2, NFE2L3, NFKB2, NGLY1, NHEJ1, NHLRC2, NIF3L1, NIPA2, NKG7, NLRC4, NLRP3, NMD3, NME7, NMI, NMRK1, NMT2, NOAZFP, NOL11, NOTCH2, NPAS2, NPC2, NPR1, NPY2R, NR3C1, NRAS, NRBF2, NRBP1, NRDE2, NRP1, NRP2, NSUN3, NT5C1B, NT5C3B, NTMT1, NTN4, NTRK2, NTRK3, NUB1, NUP133, NUP54, NUS1, NXT2, OAF, OAT, OLFM4, OPRPN, OR1A2, OR5D13, OR5T1, ORC5, OSM, OSMR, OSR1, OSTC, OTULINL, OXA1L, P2RY12, P2RY13, PABPC4, PACRGL, PADI2, PAK1, PAK3, PAK5, PALMD, PAMR1, PAPOLG, PAQR8, PARL, PARP3, PARP4, PARP9, PARVG, PAX2, PCBP2, PCCB, PCDH18, PCDHB6, PCDHGB6, PCDHGC3, PCGF5, PCMT1, PCNP, PCSK6, PCYOX1, PDC, PDCD10, PDCD1LG2, PDE1C, PDE4B, PDE6D, PDE6G, PDE9A, PDGFC, PDGFRA, PDIA5, PDIA6, PDZRN3, PEF1, PELI1, PENK, PEPD, PEX13, PEX3, PFN2, PGD, PGLYRP4, PGM1, PGM2, PGRMC1, PHC2, PHEX, PHF10, PHF23, PHYHIP, PI3, PI4K2A, PI4K2B, PICK1, PIGA, PIGB, PIGF, PIGK, PIGR, PIGS, PIGX, PIGY, PIK3AP1, PIK3C2A, PIK3C2G, PIK3CA, PIK3CB, PIK3CD, PIK3CG, PIK3R1, PIKFYVE, PIP5K1B, PITHD1, PITPNA, PITRM1, PJA1, PKDREJ, PLA2G3, PLA2G4A, PLA2R1, PLAAT1, PLAC8, PLAGL1, PLAUR, PLB1, PLCL2, PLD1, PLD2, PLD3, PLD4, PLEK, PLEKHA3, PLEKHB2, PLIN2, PLK2, PLPP3, PLRG1, PLS3, PLSCR1, PLSCR4, PLXDC2, PML, PNO1, PNRC1, PODXL, POLR1A, POLR2B, POLR3C, POLR3D, PON2, PON3, POSTN, PPA1, PPARG, PPIC, PPIE, PPIL3, PPIL4, PPM1M, PPP1CA, PPP1CB, PPP1CC, PPP1R14C, PPP1R1A, PPP1R21, PPP1R3B, PPP2CB, PPP2R1B, PPP2R2A, PPP2R2B, PPP2R3A, PPP3CB, PPP4R1, PPP6C, PRAM1, PRDM1, PRDX3, PREB, PRELID1, PRF1, PRIM2, PRKAA2, PRKAG1, PRKAR1A, PRKAR2B, PRKD2, PRKD3, PRKRA, PRMT1, PRMT2, PRMT5, PRNP, PROK2, PROM1, PROS1, PRP4K, PRPF18, PRPS2, PRR16, PRSS16, PRUNE1, PSAP, PSEN1, PSMA2, PSMB8, PSMB9, PSMC2, PSMC3, PSMD10, PSMD14, PSMD2, PSMD6, PSMD9, PSME4, PTAFR, PTAR1, PTGDS, PTGER4, PTGFRN, PTGR1, PTGS1, PTH2R, PTHLH, PTN, PTP4A1, PTPN22, PTPRC, PTPRF, PTPRJ, PTPRK, PTPRZ1, PXDN, PYCARD, PYDC1, PYROXD1, PZP, QKI, QPCT, QSER1, RAB10, RAB11B, RAB11FIP5, RAB1A, RAB20, RAB27A, RAB28, RAB32, RAB43, RAB4A, RAB8B, RAB9A, RAC2, RACK1, RAD51D, RANBP6, RAP1A, RAP2B, RAPGEF4, RARB, RARRES1, RARS2, RASGEF1B, RASSF5, RASSF9, RBM23, RBM34, RBM4, RBM48, RBM7, RCAN1, RCBTB2, RCHY1, RCN1, RCSD1, RCVRN, REL, RELB, REM1, RETN, RETSAT, RFC2, RGL1, RGMA, RGP1, RGPD5, RGS18, RGS4, RHOA, RHOC, RHOG, RIN2, RIN3, RIT1, RLIM, RMDN2, RNASE2, RNASE3, RNASE4, RNASE6, RNASE7, RNASEH1, RND3, RNF11, RNF111, RNF115, RNF121, RNF138, RNF145, RNF149, RNF150, RNF166, RNF175, RNF180, RNF186, RNF19B, RNF34, RNF38, RNF8, RNH1, RNLS, RNPEP, RO60, ROPN1, ROPN1B, RPA2, RPAP3, RPE, RPL10, RPL10A, RPL10L, RPL11, RPL21, RPL39L, RPL4, RPL5, RPP30, RPS27, RPS27A, RPS5, RPS6KA3, RPS6KB2, RRAGA, RRAGC, RRM2, RSBN1, RSL24D1, RTCA, RTCB, RUBCNL, RUNX3, RUSC1, S100B, SAA1, SAA2, SAA4, SAAL1, SACK1F, SACM1L, SAMD3, SAMD5, SAMD9L, SAMHD1, SAMSN1, SASH3, SBF2, SBSPON, SCAMP3, SCARA3, SCARA5, SCARB2, SCIMP, SCOC, SCP2, SCPEP1, SCYL2, SDC1, SDCBP, SDE2, SDHA, SDHAF2, SDHB, SDHD, SEBOX, SEC11A, SEC22A, SEC22C, SEC23A, SEC62, SECTM1, SELENOT, SELPLG, SEMA3C, SEMA4B, SEMA4D, SERINC3, SERPINA3, SERPINB5, SERPINB6, SERPINB7, SERPINB8, SERPINB9, SERPINH1, SERPINI2, SETD7, SF3A1, SF3B1, SF3B5, SFRP1, SFT2D1, SFT2D2, SFXN1, SGCB, SGK1, SH3BGRL, SH3GLB1, SHE, SHMT1, SHOC2, SHQ1, SIGLEC10, SIGLEC11, SIGLEC5, SIGLEC7, SIGLEC9, SIKE1, SIRAL1, SIRPA, SIX5, SKA1, SKAP2, SKIL, SLA2, SLAMF1, SLAMF6, SLAMF7, SLC10A2, SLC10A3, SLC10A7, SLC12A4, SLC12A6, SLC12A7, SLC12A8, SLC13A1, SLC15A3, SLC15A4, SLC16A1, SLC16A4, SLC18B1, SLC19A3, SLC1A1, SLC1A3, SLC25A12, SLC25A24, SLC25A30, SLC25A37, SLC25A40, SLC25A46, SLC25A5, SLC28A3, SLC2A9, SLC30A1, SLC30A6, SLC30A7, SLC30A9, SLC31A1, SLC33A1, SLC34A2, SLC35A3, SLC35A5, SLC35B3, SLC35B4, SLC35D1, SLC35D2, SLC35F5, SLC35H1, SLC37A2, SLC37A3, SLC39A1, SLC39A12, SLC43A3, SLC44A3, SLC45A1, SLC5A1, SLC5A6, SLC6A14, SLC71A1, SLC7A7, SLC9A7, SLC9D1, SLCO2B1, SLFN11, SLFN12, SLFN13, SLPI, SMAD2, SMAD4, SMC5, SMIM12, SMIM8, SMNDC1, SMPD1, SMPDL3B, SMURF2, SMYD3, SNAP23, SNAP47, SNAPC3, SNAPIN, SNCA, SNIP1, SNRK, SNRNP40, SNTB1, SNX1, SNX17, SNX18, SNX2, SNX20, SNX3, SNX4, SNX6, SNX7, SOAT1, SOCS3, SOCS4, SOCS5, SOCS6, SOD2, SORBS1, SOS1, SOSTDC1, SOX7, SPAG9, SPAST, SPECC1, SPI1, SPIN1, SPINK6, SPPL2A, SPRED1, SPRY2, SPTBN1, SPTLC1, SPTSSA, SPTY2D1, SQOR, SRGN, SRP9, SS18, SSPN, SSR2, ST3GAL5, ST3GAL6, ST8SIA4, STAC, STAC2, STAG1, STAM, STAMBPL1, STARD4, STAT1, STAT2, STAT3, STAT4, STAT5A, STEAP1, STEAP2, STEAP3, STIMATE, STING1, STK17A, STK17B, STK25, STOM, STOML2, STOX2, STRA6, STX11, STX12, STX18, STX7, STXBP6, SUCLA2, SUCLG1, SUCLG2, SUCNR1, SULF2, SUMO3, SUN2, SUSD1, SUV39H2, SVIL, SYF2, SYK, SYNCRIP, SYNGR2, SYPL1, SYT8, TAF1A, TAGLN2, TANGO2, TANK, TAP1, TAP2, TAPBPL, TAX1BP3, TBC1D19, TBC1D23, TBC1D8B, TBCCD1, TBL1XR1, TBPL1, TBXAS1, TCAIM, TCEAL8, TCEAL9, TCF7L1, TCN1, TCN2, TCP1, TCP11L1, TCTN2, TCTN3, TEAD2, TEFM, TENM2, TENT5C, TES, TEX11, TEX261, TFDP2, TFEC, TFG, TGFBR2, TGFBR3, TGM5, THEMIS2, THSD7B, TIAL1, TIFA, TIMM17A, TINAGL1, TIPRL, TJP1, TK2, TLCD5, TLK1, TLN1, TLR1, TLR10, TLR2, TLR3, TLR4, TLR6, TLR7, TLR8, TM2D3, TM4SF18, TM9SF2, TMBIM1, TMED1, TMED2, TMED5, TMED7, TMEM109, TMEM130, TMEM132D, TMEM138, TMEM140, TMEM156, TMEM17, TMEM176B, TMEM200A, TMEM237, TMEM255A, TMEM45A, TMEM47, TMEM50A, TMEM50B, TMEM59, TMEM64, TMEM71, TMEM9B, TMLHE, TMX1, TNFRSF10A, TNFRSF10B, TNFRSF11A, TNFRSF14, TNFRSF19, TNFRSF1B, TNFSF10, TNIK, TNIP1, TNIP3, TNKS, TNN, TNPO1, TNPO3, TNS1, TOM1L1, TOR1AIP1, TOR3A, TP53BP2, TP53I3, TP63, TPGS2, TPM1, TPMT, TPP1, TPRG1L, TPST1, TPT1, TRA2B, TRADD, TRAF3IP2, TRAF6, TRAFD1, TRAPPC3, TRAT1, TRDMT1, TREM2, TREML4, TRIAP1, TRIB2, TRIM14, TRIM21, TRIM22, TRIM29, TRIM32, TRIM38, TRIM43, TRIM44, TRIM5, TRIM6, TRIM65, TRIM72, TRIP12, TRIP6, TRMT44, TSC22D1, TSEN15, TSHZ2, TSLP, TSPAN17, TSPAN33, TSPYL1, TTC22, TTC4, TTI2, TTLL11, TUBA1A, TUBA1C, TUBA3C, TUBE1, TUBGCP2, TUBGCP5, TUSC3, TVP23B, TVP23C, TWF2, TXLNA, TXNDC12, TXNDC15, TXNDC5, TXNDC9, UAP1, UBA3, UBA7, UBAC2, UBD, UBE2D1, UBE2D3, UBE2E1, UBE2E2, UBE2E3, UBE2J1, UBE2M, UBE2Q2, UBL4A, UBLCP1, UBQLN2, UBR4, UBTD2, UBXN2A, UBXN8, UCHL5, UFC1, UFSP2, UGP2, UHMK1, UNC13B, UNC50, UQCRFS1, UROS, USF1, USP1, USP12, USP14, USP16, USP19, USP34, USP45, USP9X, UTP14C, UTRN, VAMP3, VBP1, VCF2, VCL, VCP, VEGFD, VIM, VKORC1L1, VLDLR, VMP1, VNN1, VNN2, VPS26A, VPS26C, VPS29, VPS37A, VPS45, VPS4B, VPS50, VSNL1, VSTM4, VTA1, WARS1, WASHC4, WASL, WBP1L, WDFY4, WDR1, WDR35, WDR36, WDR44, WDR48, WEE1, WNT2, WNT5A, WTAP, WWTR1, XCL1, XCL2, XDH, XPNPEP1, XPNPEP2, XPO7, XPR1, YES1, YIPF1, YIPF4, YIPF5, YKT6, YME1L1, YPEL1, YWHAH, YWHAQ, ZBTB26, ZBTB33, ZBTB41, ZC3H12C, ZC3H15, ZDHHC18, ZDHHC2, ZDHHC3, ZDHHC4, ZFAND2B, ZFAND5, ZFAND6, ZFP36, ZFP91, ZMYM6, ZNF2, ZNF215, ZNF221, ZNF267, ZNF277, ZNF284, ZNF35, ZNF436, ZNF45, ZNF490, ZNF512, ZNF582, ZNF583, ZNF584, ZNF586, ZNF596, ZNF608, ZNF622, ZNF641, ZNF683, ZNF684, ZNF770, ZNF780A, ZNF804A, ZNG1A, ZNG1F, ZRANB1, ZSCAN20, ZSCAN22, ZYX

Column: Data_Sheet_1.xlsx-Supplementary_Table_S10-TableS10_IntCl2-specific_METcor_genes_and_Enrichment_analysis_for_IntCl2-specific_METcor_genes_in_the_IntCl2_down_in_the_validation_data
Caption: CNAcor genes and 2,118 METcor genes were identified by the R package “geneCor” (See **Supplementary Table S1**)  Click here for additional data file
Genes (33): AASS, ABCD4, ANKRD10, ARRDC4, BTBD10, CCDC12, CCDC25, CHMP7, DNAAF4, DOCK9, DPYD, ECE1, EIF3A, ERCC1, GSTM4, MINDY3, MMAB, MRPS9, NFKBIE, OSR1, PIK3C3, PPIE, RAMP3, RB1, SCD5, SH2B3, SIRT7, SLC35F2, SPNS3, UBE2G2, ZFAND5, ZNF175, ZNF638
